Paper: PMC9520965
Gene lists read by software from the paper's tables and supplementary files (Rummagene). Names were converted to human gene symbols, whatever the organism studied; row order is not kept.

Column: 12865_2022_523_MOESM3_ESM.xlsx-UntreatedvSeroneg-GeneID
Caption: that were downregulated in the cells from untreated HIV-1-infected individuals (Fig. 2A; Additional file **3**)  Additional file 3. Table S4: Genes differentially expressed between HIV-1-infected compared to seronegative
Genes (138): ACTB, AIF1, ANXA2, AP1S2, ATP5F1E, ATP5ME, ATP5MJ, BST2, BTG1, BTG2, C12orf75, C1orf162, CARD16, CAST, CCL4, CCL5, CD69, CD8A, CD8B, CMC1, CST3, CST7, CTSD, CTSS, CXCR4, DRAP1, DUSP1, EEF1A1, EEF1B2, EEF2, ELOB, EPSTI1, ETS1, FCER1G, FCN1, FLNA, FTL, GAPDH, GNLY, GPR183, GPX1, GRN, GSTP1, GZMB, GZMH, GZMM, H1-4, HCST, HSP90B1, ID2, IFI16, IFI27L2, IFI44L, IFI6, IFITM1, IFITM2, IFITM3, IL7R, ISG15, ITGA4, JUN, JUNB, KLRD1, KRT10, LCP1, LDHB, LGALS1, LST1, LTB, LY6E, LYZ, MBNL1, MT-ATP6, MT-CYB, MT-ND4, MT-ND4L, MT2A, NACA2, NAMPT, NDUFA3, NDUFB1, NHSL2, NKG7, NOP10, NOP53, PET100, PFN1, PIK3IP1, PLEK, POMP, PSAP, PSMA4, PSMA7, PSME2, PTP4A2, PTPRC, PYCARD, RGS2, RNF213, RPL13, RPL21, RPL3, RPL30, RPL4, RPL7, RPL9, RPLP0, RPS13, RPS14, RPS2, RPS20, RPS27A, RPS3, RPS3A, RPS4Y1, RPSA, S100A11, S100A4, S100A6, S100A8, S100A9, SARAF, SAT1, SRGN, STXBP2, SUB1, TKT, TMSB10, TPM3, TPT1, TSC22D3, TSPO, TYROBP, VAMP5, XAF1, ZEB2, ZFP36L2, ZNF90

Column: 12865_2022_523_MOESM9_ESM.xlsx-cd8a_ARTvNeg-gene
Caption: respectively from untreated HIV-1 individuals had upregulation of interferon response genes (IFI6, MT2A, S100A8, S100A**9**)  Additional file 9. Table S12: Genes differentially expressed between HIV-1-treated compared to seronegative CD8+ T cells
Genes (90): BCAS2, BUD31, CCL4, CCL5, CD69, CHD1, CLEC2B, CLK1, CMC1, CORO1A, COTL1, CREM, CYCS, DNAJA1, DNAJB1, DNAJB6, DRAP1, DUSP1, DUSP2, EEF1A1, EEF1B2, EIF1, EZR, FAM177A1, FTH1, FTL, GADD45B, GIMAP7, H3-3B, HERPUD1, HLA-DQB1, HLA-DRB1, HMGB2, HSP90AA1, HSPA5, HSPE1, IDI1, IER2, IFI6, IL7R, ISG15, JUN, JUND, LDHB, LGALS1, LTB, LY6E, MT-ND4, MT2A, NACA2, NFKBIA, NHSL2, NKG7, NOSIP, NR4A2, PET100, PIK3R1, PMAIP1, POMP, PPDPF, PPP1R15A, PRF1, RAB5IF, RAC2, RBM8A, REL, RGS1, RGS2, RNF145, RPL18, RPS13, RPS4Y1, S100B, SAMSN1, SAT1, SBDS, SDCBP, SELENOK, SELL, SRGN, TIPIN, TNFAIP3, TSPYL2, TUBA4A, UBC, UBE2B, YPEL5, ZEB2, ZNF331, ZNF90

Column: 12865_2022_523_MOESM4_ESM.xlsx-TreatedvSeroneg-GeneID
Caption: in cells from the HIV-1-treated individuals compared to seronegative individuals (Fig. 2B; Additional file **4**)  Additional file 4. Table S5: Genes differentially expressed between HIV-1-treated compared to seronegative
Genes (111): ACAP1, AIF1, ATP5ME, BCAS2, BUD31, C12orf75, CCL4, CCL5, CD48, CD69, CLEC2B, CLK1, CORO1A, CREM, CST7, CYCS, DNAJA1, DNAJB1, DNAJB6, DRAP1, DUSP2, EEF1A1, EEF1B2, EIF4B, ELOB, EZR, FTH1, FTL, GADD45B, GIMAP7, GNLY, GPR183, GZMH, GZMM, H3-3B, HERPUD1, HSP90AA1, HSPA5, HSPE1, ID2, IDI1, IER2, IFI6, IL7R, ISG15, JUND, LDHB, LEPROTL1, LGALS1, LST1, LTB, LY6E, MAP3K8, MGAT4A, MT-CYB, MT-ND4, MT2A, NACA2, NAMPT, NFE2L2, NFKBIA, NFKBIZ, NHSL2, NKG7, NR4A2, NSA2, PET100, PIK3R1, PIM3, PLEK, PMAIP1, POMP, PPDPF, PPP1R15A, PTGER4, RBM8A, REL, RGS1, RGS2, RIPOR2, RNF145, RPL18, RPL4, RPL5, RPL6, RPL9, RPS20, RPS4Y1, RPSA, RSRC2, SAMSN1, SAT1, SDCBP, SELENOK, SELL, SOCS3, SOD2, SRGN, STAT1, TNFAIP3, TRAF3IP3, TUBA4A, TXNIP, UBC, UBE2B, WTAP, YPEL5, ZEB2, ZFAND5, ZNF331, ZNF90

Column: 12865_2022_523_MOESM6_ESM.xlsx-cd4_ChronicvNeg-gene
Caption: and CD8A-expressing cells, respectively from untreated HIV-1 individuals had upregulation of interferon response genes (IFI**6**)  Additional file 6. Table S9: Genes differentially expressed between HIV-1-infected compared to seronegative CD4+ T cells
Genes (275): ACAP1, ACTB, ACTR2, ADA2, AIF1, ANKRD12, ANXA2, AP1S2, AP2S1, APLP2, APOBEC3A, ARPC5, ASAH1, ATOX1, ATP5F1E, ATP5ME, ATP5MJ, BACH1, BCL2A1, BLOC1S1, BLVRA, BLVRB, BTG1, BTG2, C19orf38, C1orf162, CALM2, CAPNS1, CARD16, CASP1, CAST, CCL5, CD14, CD2, CD302, CD36, CD3E, CD63, CD68, CD69, CDKN1A, CEBPB, CFD, CFP, CLEC12A, CLEC2D, CLEC7A, CLTA, CNPY3, COX6B1, COX8A, CST3, CTSB, CTSD, CTSS, CTSZ, CXCR4, CYBB, DPYSL2, DRAP1, EEF1A1, EEF1B2, EEF2, EIF4B, ELOB, EPSTI1, EVL, FCER1G, FCGR3A, FCGRT, FCN1, FGL2, FGR, FKBP1A, FLNA, FPR1, FTH1, FTL, GABARAPL1, GAPDH, GCA, GLUL, GNAI2, GPX1, GRN, GSTO1, GSTP1, H1-4, HIF1A, HLA-DQB1, HLA-DRB1, HMOX1, HSBP1, HSPA8, ID2, IFI16, IFI27L2, IFI30, IFI44, IFI44L, IFI6, IFITM2, IFITM3, IFNGR1, IGSF6, IL32, IL7R, IQGAP1, ISG15, JUN, JUNB, JUND, KCTD12, KLF10, KRT10, LAMTOR2, LCK, LCP1, LDHB, LEPROTL1, LGALS1, LGALS3, LGALS9, LILRA5, LILRB2, LRRC25, LST1, LTA4H, LTB, LY6E, LY96, LYN, LYST, LYZ, MAP3K8, MARCKS, MBNL1, MEF2C, MIDN, MNDA, MOB1A, MPEG1, MS4A6A, MS4A7, MT-ATP6, MT-CYB, MT-ND4L, MT2A, MTPN, MX1, MX2, MXD1, NACA2, NAMPT, NCF1, NCF2, NCOR2, NDUFA3, NDUFB1, NDUFS6, NHSL2, NICOL1, NINJ1, NKG7, NOP10, NOP53, NPC2, NPM1, NR4A1, NUP214, OAS1, OAZ1, PARP14, PCBP1, PECAM1, PET100, PIK3IP1, PILRA, PLAC8, PLBD1, PLEK, PLSCR1, POMP, PSAP, PSMA4, PSMA7, PTP4A2, PYCARD, RBX1, RGS2, RHOA, RHOB, RNF130, ROMO1, RPL10A, RPL13, RPL13A, RPL15, RPL21, RPL23A, RPL3, RPL30, RPL31, RPL4, RPL5, RPL6, RPL7, RPL7A, RPL9, RPLP0, RPLP2, RPS12, RPS13, RPS14, RPS17, RPS18, RPS2, RPS20, RPS23, RPS25, RPS26, RPS27A, RPS3, RPS3A, RPS4X, RPS4Y1, RPS6, RPS7, RPSA, S100A11, S100A12, S100A4, S100A6, S100A8, S100A9, SAMHD1, SARAF, SAT1, SCO2, SERF2, SERPINA1, SH3BGRL3, SKAP2, SLC11A1, SPI1, SRGN, SRSF7, STXBP2, TCF7, TIMP1, TIPIN, TKT, TMEM167A, TMSB10, TNFAIP3, TNFSF10, TNFSF13B, TPM3, TPP1, TPT1, TRIM22, TSC22D3, TSPO, TYMP, TYROBP, UQCRQ, VAMP5, VCAN, WARS1, XAF1, YWHAE, ZEB2, ZFAND5, ZFP36L2, ZNF90

Column: 12865_2022_523_MOESM5_ESM.xlsx-Positive_markers_In_All_Cluster-gene
Caption: classify the identity of each cell cluster (Additional file 1: Fig. S3A; Additional file **5**)  Additional file 5. Table S8: Genes upregulated in each cluster in scRNA-seq T and NK cells
Genes (2272): AAK1, AAMP, ABCF1, ABHD17A, ABHD3, ABI3, ABRACL, ABTB1, ACAA2, ACADM, ACAP1, ACAP2, ACAT1, ACAT2, ACOT7, ACP1, ACRBP, ACTB, ACTG1, ACTL6A, ACTN1, ACTN4, ACTR2, ACTR3, ACYP1, ADA, ADA2, ADAM10, ADAM17, ADGRE2, ADGRE5, ADGRG1, ADH5, ADI1, ADIPOR1, ADISSP, ADRM1, ADSL, AGTRAP, AHCY, AHNAK, AHSA1, AIF1, AIP, AK2, AKAP13, AKIRIN2, AKNA, AKR1B1, AKR7A2, ALDH2, ALDOA, ALKBH7, ALOX5AP, AMD1, ANAPC11, ANAPC15, ANKRD10, ANKRD13D, ANKRD28, ANP32A, ANP32B, ANP32E, ANTXR2, ANXA1, ANXA11, ANXA2, ANXA2R, ANXA4, ANXA5, ANXA6, AOAH, AP1S1, AP1S2, AP2B1, AP2M1, AP2S1, AP3S1, APBB1IP, APLP2, APMAP, APOBEC3A, APOBEC3C, APOBEC3G, APOL6, AQP3, AREG, ARF1, ARF6, ARGLU1, ARHGAP25, ARHGAP30, ARHGAP45, ARHGAP9, ARHGDIA, ARHGDIB, ARHGEF40, ARHGEF6, ARID4B, ARID5A, ARID5B, ARL4A, ARL4C, ARL6IP1, ARL6IP4, ARL6IP5, ARL6IP6, ARPC1B, ARPC2, ARPC3, ARPC4, ARPC5, ARPC5L, ARPP19, ARRB2, ARRDC3, ASAH1, ASF1B, ASPM, ATAD2, ATAD5, ATF4, ATF7IP, ATG16L2, ATG2A, ATG3, ATM, ATOX1, ATP1B3, ATP2B1, ATP5F1A, ATP5F1B, ATP5F1C, ATP5F1D, ATP5F1E, ATP5IF1, ATP5MC1, ATP5MC2, ATP5MC3, ATP5ME, ATP5MF, ATP5MG, ATP5MJ, ATP5MK, ATP5PB, ATP5PD, ATP5PF, ATP5PO, ATP6V0B, ATP6V0D1, ATP6V0E1, ATP6V1B2, ATP6V1D, ATP6V1F, ATRX, ATXN10, AURKAIP1, AURKB, B2M, B4GALT3, BABAM1, BACH1, BAK1, BANF1, BATF, BAX, BAZ1B, BBLN, BCAS2, BCL11B, BCL2A1, BCL2L11, BCL2L12, BEX3, BHLHE40, BID, BIN1, BIN2, BIRC3, BIRC5, BLMH, BLOC1S1, BLVRA, BLVRB, BNIP2, BNIP3L, BOLA3, BRCA1, BRCA2, BRD7, BRI3, BRK1, BSG, BST2, BTF3, BTF3L4, BTG1, BTG2, BTN3A2, BUB3, BUD31, BZW1, BZW2, C12orf57, C12orf75, C14orf119, C19orf38, C1QBP, C1orf162, C1orf21, C1orf56, C5AR1, C9orf72, CACUL1, CACYBP, CALCOCO2, CALHM6, CALM1, CALM2, CALM3, CALR, CAMK4, CANX, CAP1, CAPG, CAPN1, CAPN2, CAPNS1, CAPRIN1, CAPZA1, CAPZA2, CAPZB, CARD16, CARD19, CARD8, CARHSP1, CARS1, CASP1, CASP4, CAST, CAT, CAVIN2, CBLB, CBX1, CBX3, CBX5, CCDC12, CCDC167, CCDC28A, CCDC28B, CCDC34, CCDC69, CCDC85B, CCDC88C, CCL3, CCL3L3, CCL4, CCL4L2, CCL5, CCM2, CCNA2, CCNB1, CCNB2, CCND3, CCNDBP1, CCNL1, CCNY, CCPG1, CCR7, CCSER2, CCT2, CCT3, CCT4, CCT5, CCT6A, CCT7, CCT8, CD14, CD160, CD164, CD2, CD247, CD27, CD28, CD300A, CD300E, CD302, CD36, CD37, CD38, CD3D, CD3E, CD3G, CD4, CD40LG, CD44, CD47, CD5, CD52, CD53, CD55, CD59, CD6, CD63, CD68, CD69, CD7, CD74, CD79B, CD81, CD83, CD84, CD86, CD8A, CD8B, CD96, CD99, CDA, CDC123, CDC20, CDC25B, CDC37, CDC42, CDC42EP3, CDC42SE1, CDCA4, CDCA5, CDCA7, CDCA7L, CDK1, CDK2AP2, CDK4, CDKN1A, CDKN2A, CDKN2D, CDKN3, CDV3, CEBPB, CEBPD, CELF1, CELF2, CEMIP2, CENPE, CENPF, CENPH, CENPK, CENPM, CENPN, CENPU, CENPW, CEP15, CEP55, CEP57, CEP78, CFAP20, CFD, CFL1, CFLAR, CFP, CHAF1A, CHCHD1, CHCHD2, CHCHD5, CHD1, CHD4, CHEK1, CHI3L2, CHMP1B, CHMP2A, CHMP4A, CHMP4B, CHMP5, CHP1, CHST12, CHURC1, CIAO2A, CIAO2B, CIB1, CIMAP1B, CIRBP, CISD1, CISD2, CISD3, CKAP2, CKLF, CKS1B, CKS2, CLDND1, CLEC12A, CLEC2B, CLEC2D, CLEC4A, CLEC7A, CLIC1, CLIC3, CLINT1, CLK1, CLPP, CLSPN, CLTA, CLTC, CLU, CMAS, CMC1, CMIP, CMPK1, CMTM5, CMTM6, CMTM7, CNIH1, CNN2, CNPY3, CNTRL, COA3, COA4, COA6, COMMD3, COMMD4, COPB2, COPE, COPS3, COPS9, COPZ1, CORO1A, CORO1B, CORO1C, COTL1, COX17, COX20, COX5A, COX5B, COX6A1, COX6B1, COX6C, COX7A2, COX7A2L, COX7B, COX7C, COX8A, COXFA4, CPNE1, CPNE3, CPPED1, CPSF3, CPSF6, CPVL, CREG1, CREM, CRIP1, CRTAP, CRTC3, CSF1R, CSF3R, CSGALNACT2, CSK, CSNK2B, CSRP1, CST3, CST7, CSTA, CSTB, CTBP1, CTNNAL1, CTNNB1, CTSA, CTSB, CTSC, CTSD, CTSH, CTSS, CTSW, CTSZ, CUTA, CUX1, CXCL16, CXCL8, CXCR3, CXCR4, CYB5B, CYB5R4, CYBA, CYBB, CYBC1, CYC1, CYCS, CYLD, CYRIA, CYRIB, DAPP1, DAZAP2, DBI, DBNL, DCAF11, DCK, DCP2, DCPS, DCTN2, DCTN3, DCTPP1, DCUN1D5, DDIT3, DDIT4, DDT, DDX17, DDX21, DDX39A, DDX3X, DDX46, DDX6, DECR1, DEF6, DEK, DENND10, DENND2D, DGKA, DGKZ, DHFR, DHRS4, DHRS7, DHX15, DICER1, DIP2A, DKC1, DLGAP5, DMXL2, DNAJA1, DNAJA2, DNAJB1, DNAJB11, DNAJB6, DNAJB9, DNAJC1, DNAJC15, DNAJC8, DNAJC9, DNMT1, DNPH1, DOCK2, DOCK8, DOK2, DPM2, DPP3, DPYD, DPYSL2, DRAM2, DRAP1, DSTN, DTHD1, DTYMK, DUSP1, DUSP2, DUSP4, DUSP6, DUT, DYNC2I2, DYNLL1, DYNLRB1, DYNLT2B, EBNA1BP2, EBP, ECH1, ECI2, EEF1A1, EEF1B2, EEF1E1, EEF2, EEIG1, EFHD2, EGR1, EHD1, EID1, EIF1, EIF1AX, EIF2AK1, EIF2AK2, EIF2S1, EIF2S2, EIF3A, EIF3E, EIF3G, EIF3H, EIF3I, EIF3J, EIF3K, EIF3M, EIF4A1, EIF4A2, EIF4A3, EIF4B, EIF4E2, EIF4EBP1, EIF4G2, EIF4H, EIF5A, EIF5B, EIF6, ELF1, ELOB, ELOC, ELOVL5, EMB, EMC3, EML4, EMP3, ENO1, ENSA, ENY2, EPSTI1, ERGIC3, ERH, ESYT1, ESYT2, ETFA, ETFB, ETHE1, ETS1, ETS2, EVI2A, EVI2B, EVL, EWSR1, EXOSC3, EXOSC8, EXOSC9, EZH2, EZR, F13A1, FABP5, FAM107B, FAM111A, FAM111B, FAM120A, FAM133B, FAM177A1, FAM32A, FANCI, FBL, FBXL5, FBXO32, FBXO5, FBXO7, FCER1G, FCGR2A, FCGR3A, FCGRT, FCMR, FCN1, FCRL6, FDFT1, FDPS, FEN1, FERMT3, FGFBP2, FGFR1, FGFR1OP2, FGL2, FGR, FH, FIBP, FKBP11, FKBP1A, FKBP3, FKBP8, FLNA, FMNL1, FNBP1, FOS, FOSB, FOSL2, FOXP1, FPR1, FRG1, FTH1, FTL, FUBP1, FXR1, FXYD5, FYB1, FYN, G0S2, G3BP1, G3BP2, GABARAPL1, GABARAPL2, GADD45B, GADD45GIP1, GAPDH, GATA3, GBP1, GBP2, GBP4, GBP5, GCA, GCH1, GCHFR, GDI2, GET3, GGCT, GGH, GHITM, GIMAP1, GIMAP2, GIMAP4, GIMAP6, GIMAP7, GINS2, GLIPR1, GLIPR2, GLO1, GLRX, GLRX3, GLUL, GMCL1, GMFG, GMNN, GMPS, GNA13, GNAI2, GNAQ, GNAS, GNB1, GNB2, GNG11, GNG2, GNG5, GNLY, GNPTAB, GNS, GON7, GP9, GPCPD1, GPKOW, GPR155, GPR183, GPR65, GPRIN3, GPSM3, GPX1, GPX4, GRAP2, GRB2, GRINA, GRK2, GRN, GSDMD, GSTK1, GSTO1, GSTP1, GTF2A2, GTF2H5, GTF3A, GTF3C6, GTSE1, GUK1, GYG1, GYPC, GZMA, GZMB, GZMH, GZMK, GZMM, H1-2, H1-3, H1-4, H1-5, H2AC20, H2AC6, H2AJ, H2AX, H2AZ1, H2AZ2, H3-3A, H3-3B, H3C10, H4C3, HACD3, HACD4, HADH, HADHA, HADHB, HAPSTR1, HAT1, HAUS1, HAVCR2, HBA1, HBA2, HBB, HBEGF, HBM, HBS1L, HCK, HCLS1, HCST, HDAC1, HDAC2, HDDC2, HDGF, HELLS, HERPUD1, HIF1A, HIGD2A, HIKESHI, HINT1, HINT2, HIRIP3, HLA-A, HLA-B, HLA-C, HLA-DMA, HLA-DMB, HLA-DPA1, HLA-DPB1, HLA-DQA1, HLA-DQB1, HLA-DRA, HLA-DRB1, HLA-DRB5, HLA-E, HLA-F, HMGA1, HMGB1, HMGB2, HMGB3, HMGN1, HMGN2, HMGN3, HMGXB4, HMMR, HMOX1, HMOX2, HNMT, HNRNPA0, HNRNPA1, HNRNPA2B1, HNRNPA3, HNRNPAB, HNRNPC, HNRNPD, HNRNPF, HNRNPH1, HNRNPK, HNRNPM, HNRNPR, HNRNPU, HOPX, HP1BP3, HPCAL1, HPF1, HPRT1, HSBP1, HSD17B10, HSD17B11, HSH2D, HSP90AA1, HSP90AB1, HSP90B1, HSPA14, HSPA1A, HSPA1B, HSPA5, HSPA6, HSPA8, HSPB1, HSPD1, HSPE1, HSPH1, HTATSF1, IAH1, IBTK, ID2, IDH2, IDI1, IER2, IER3, IER3IP1, IER5, IFI16, IFI27L1, IFI27L2, IFI30, IFI35, IFI44, IFI44L, IFI6, IFITM1, IFITM2, IFITM3, IFNAR2, IFNG, IFNGR1, IFNGR2, IFRD1, IFT25, IGBP1, IGFBP7, IGSF6, IKBKE, IKZF3, IL10RA, IL10RB, IL16, IL17RA, IL1B, IL2RB, IL2RG, IL32, IL7R, ILF2, ILF3, ILK, IMMT, IMP4, IMPDH2, INPP5D, INSIG1, IQGAP1, IQGAP2, IRAG2, IRAK3, IRF1, IRF2, IRF2BP2, IRF7, IRF9, IRS2, ISCA2, ISG15, ISG20, ITGA2B, ITGA4, ITGAE, ITGAL, ITGAX, ITGB1, ITGB1BP1, ITGB2, ITGB3BP, ITGB7, ITM2A, ITM2B, ITPA, JAK1, JAML, JARID2, JMJD1C, JPT1, JUN, JUNB, JUND, KCTD12, KDELR2, KGD4, KHDRBS1, KIF11, KIF20B, KIF22, KIF2A, KLF10, KLF13, KLF2, KLF3, KLF4, KLF6, KLHDC3, KLRB1, KLRC1, KLRC2, KLRD1, KLRF1, KLRG1, KMT2C, KNL1, KPNA2, KPNB1, KRAS, KXD1, LAG3, LAGE3, LAMP2, LAMTOR1, LAMTOR2, LAMTOR4, LAMTOR5, LAP3, LAPTM4A, LAPTM5, LAT, LBH, LBR, LCK, LCP1, LCP2, LDHA, LDHB, LDLRAP1, LEF1, LEPROT, LEPROTL1, LGALS1, LGALS2, LGALS3, LGALS9, LIG1, LILRA1, LILRA5, LILRB1, LILRB2, LILRB3, LIMD2, LIMS1, LIPA, LITAF, LMAN2, LMNA, LMNB1, LPXN, LRBA, LRCH4, LRR1, LRRC25, LRRC59, LRRFIP1, LRRK2, LSM1, LSM2, LSM3, LSM4, LSM5, LSM6, LSM7, LSP1, LST1, LTA4H, LTAP1, LTB, LUC7L3, LY6E, LY86, LY96, LYAR, LYN, LYPLA1, LYST, LYZ, M6PR, MACF1, MACROH2A1, MAD2L1, MAD2L2, MAFB, MAGOH, MAGOHB, MAL, MAN2A1, MANF, MAP1LC3B, MAP2K3, MAP3K1, MAP3K2, MAP3K7CL, MAP3K8, MAP4K1, MAPK1, MAPKAPK3, MARCKS, MAT2A, MATK, MAX, MBD2, MBNL1, MBP, MCL1, MCM10, MCM2, MCM3, MCM4, MCM5, MCM6, MCM7, MCTS1, MCUB, MDH1, MDH2, MDM4, MEA1, MED13L, MEF2C, MESD, METAP2, METTL9, MFSD1, MGAT1, MGAT4A, MICOS10, MIDN, MIEN1, MIF, MIS18BP1, MKI67, MKRN1, MLEC, MMADHC, MMD, MND1, MNDA, MOB1A, MOB3A, MORF4L1, MPC2, MPDU1, MPEG1, MPG, MPIG6B, MPLKIP, MPP1, MPST, MRPL1, MRPL10, MRPL11, MRPL12, MRPL13, MRPL14, MRPL15, MRPL16, MRPL18, MRPL19, MRPL20, MRPL22, MRPL23, MRPL27, MRPL28, MRPL3, MRPL34, MRPL36, MRPL37, MRPL39, MRPL4, MRPL41, MRPL42, MRPL47, MRPL51, MRPL52, MRPL54, MRPL58, MRPL9, MRPS11, MRPS12, MRPS14, MRPS15, MRPS16, MRPS18C, MRPS21, MRPS23, MRPS31, MRPS33, MRPS34, MRPS5, MRPS6, MRPS9, MS4A1, MS4A6A, MS4A7, MSH2, MSH6, MSL3, MSN, MT-ATP6, MT-CO1, MT-CO2, MT-CO3, MT-CYB, MT-ND1, MT-ND2, MT-ND3, MT-ND4, MT-ND4L, MT-ND5, MT1E, MT1F, MT1X, MT2A, MTCH2, MTDH, MTHFD1, MTHFD2, MTIF3, MTPN, MTSS1, MX1, MX2, MXD1, MYADM, MYBL2, MYCBP2, MYD88, MYDGF, MYH9, MYL12A, MYL12B, MYL6, MYL6B, MYL9, MYO1F, MYO1G, MYO9B, MYOM2, MZT1, MZT2A, MZT2B, NAA10, NAA20, NAA38, NAA50, NAAA, NABP2, NACA, NAGK, NAMPT, NAP1L1, NAP1L4, NAPRT, NASP, NBDY, NBEAL1, NCAPD2, NCAPD3, NCAPG2, NCAPH, NCAPH2, NCF1, NCF2, NCKAP1L, NCOA1, NCOA4, NCOR1, NCOR2, NCR3, NDC80, NDUFA1, NDUFA10, NDUFA11, NDUFA12, NDUFA13, NDUFA2, NDUFA3, NDUFA6, NDUFA8, NDUFA9, NDUFAB1, NDUFAF3, NDUFB1, NDUFB10, NDUFB11, NDUFB2, NDUFB3, NDUFB4, NDUFB5, NDUFB6, NDUFB7, NDUFB8, NDUFB9, NDUFC1, NDUFC2, NDUFS2, NDUFS3, NDUFS6, NDUFS7, NDUFS8, NDUFV1, NDUFV2, NECAP2, NEDD8, NELFCD, NELL2, NFE2L2, NFKBIA, NFKBIZ, NHERF1, NHP2, NHSL2, NICOL1, NINJ1, NKG7, NLRP3, NME1, NMI, NMRK1, NMT2, NOA1, NOB1, NONO, NOP10, NOP53, NOP56, NOSIP, NOTCH2, NPC2, NPM1, NR4A1, NR4A2, NRBP1, NRGN, NSA2, NSD2, NSD3, NT5C, NT5C3A, NUB1, NUCB2, NUCKS1, NUCLEOLIN, NUDC, NUDCD2, NUDT1, NUDT21, NUDT3, NUDT5, NUF2, NUFIP2, NUMB, NUP214, NUP37, NUSAP1, NUTF2, OARD1, OAS1, OAZ1, OAZ2, OCIAD2, OGFRL1, OGT, OLA1, OPTN, ORC6, OST4, OSTC, OSTF1, OTUD1, OXA1L, OXCT1, OXNAD1, P4HB, PA2G4, PABPC1, PABPC4, PABPN1, PACS1, PAFAH1B3, PAG1, PAICS, PAIP2, PAK1, PAK2, PARK7, PARP1, PARP14, PARVG, PATL2, PAXX, PBDC1, PBXIP1, PCBP1, PCBP2, PCID2, PCLAF, PCMT1, PCNA, PCSK7, PDAP1, PDCD10, PDCD5, PDCD6, PDHA1, PDHB, PDIA3, PDIA6, PDLIM1, PDLIM2, PDZD11, PECAM1, PER1, PET100, PF4, PF4V1, PFDN2, PFDN4, PFDN5, PFDN6, PFKL, PFN1, PGAM1, PGD, PGK1, PGLS, PGM2L1, PGRMC1, PHACTR1, PHACTR2, PHB1, PHB2, PHF11, PHF19, PHF5A, PHLDA1, PHPT1, PICALM, PIH1D1, PIK3AP1, PIK3IP1, PIK3R1, PILRA, PIM2, PIN1, PIP4K2A, PKM, PLAAT4, PLAC8, PLAUR, PLBD1, PLEK, PLEKHJ1, PLEKHO1, PLGRKT, PLIN2, PLP2, PLSCR1, PLXDC2, PMAIP1, PMPCB, PMVK, PNKD, PNRC1, POLD2, POLD3, POLE3, POLE4, POLR1D, POLR1H, POLR2E, POLR2F, POLR2G, POLR2H, POLR2J, POLR2K, POLR2L, POLR3GL, POLR3K, POMP, POP4, POP7, POU2F2, PPA1, PPBP, PPDPF, PPIA, PPIB, PPID, PPIF, PPIH, PPM1G, PPP1CA, PPP1CB, PPP1CC, PPP1R12A, PPP1R15A, PPP1R18, PPP1R7, PPP2CA, PPP2R5C, PPP4C, PPP6R2, PPT1, PRAM1, PRC1, PRDM1, PRDX1, PRDX2, PRDX3, PRDX5, PRDX6, PRELID1, PREX1, PRF1, PRIM1, PRKAG2, PRKAR1A, PRKCB, PRKCH, PRKDC, PRMT2, PRP4K, PRPF19, PRPF40A, PRSS23, PSAP, PSIP1, PSMA1, PSMA2, PSMA3, PSMA4, PSMA5, PSMA7, PSMB1, PSMB10, PSMB2, PSMB3, PSMB4, PSMB6, PSMB7, PSMB8, PSMB9, PSMC1, PSMC2, PSMC3, PSMC4, PSMC5, PSMD1, PSMD11, PSMD13, PSMD14, PSMD2, PSMD3, PSMD4, PSMD6, PSMD7, PSMD8, PSME1, PSME2, PSME3IP1, PSMF1, PSMG1, PSMG2, PSTPIP1, PTBP1, PTBP3, PTEN, PTGDR, PTGER2, PTGER4, PTGES3, PTK2B, PTMA, PTP4A2, PTPN12, PTPN18, PTPN2, PTPN22, PTPN4, PTPN6, PTPN7, PTPRC, PTPRE, PTRHD1, PTTG1, PTTG1IP, PUF60, PWP1, PYCARD, PYHIN1, PYM1, QKI, R3HDM4, RAB10, RAB11A, RAB11FIP1, RAB1B, RAB27A, RAB29, RAB31, RAB32, RAB37, RAB5IF, RAB8A, RABEP1, RABGAP1L, RAC1, RAC2, RACK1, RAD21, RAD23B, RAD51, RAD51AP1, RAD51C, RALA, RALY, RAN, RANBP1, RAP1B, RAP1GDS1, RASGRP1, RASGRP2, RASSF1, RASSF5, RBBP4, RBBP7, RBBP8, RBCK1, RBIS, RBM17, RBM25, RBM3, RBM39, RBM42, RBM8A, RBP7, RBX1, RCAN3, RCSD1, RECQL, REEP5, REL, RELT, RER1, RESF1, RFC1, RFC2, RFC3, RFC4, RFC5, RFTN1, RGCC, RGS1, RGS10, RGS18, RGS19, RGS2, RHEB, RHOA, RHOB, RHOC, RHOF, RHOG, RHOH, RILPL2, RIN3, RIOK3, RIPOR2, RMDN1, RNASE6, RNASEH2A, RNASEH2B, RNASEH2C, RNASET2, RNF10, RNF11, RNF125, RNF13, RNF130, RNF144B, RNF145, RNF149, RNF167, RNF181, RNF19A, RNF213, RNF7, RNH1, RNMT, RNPS1, ROCK1, ROMO1, RORA, RPA1, RPA2, RPA3, RPL10, RPL10A, RPL11, RPL12, RPL13, RPL13A, RPL14, RPL18, RPL18A, RPL19, RPL21, RPL22, RPL22L1, RPL23, RPL23A, RPL24, RPL26, RPL26L1, RPL27, RPL27A, RPL28, RPL29, RPL3, RPL30, RPL31, RPL32, RPL34, RPL35A, RPL36, RPL36A, RPL37, RPL37A, RPL38, RPL39, RPL39L, RPL4, RPL41, RPL5, RPL6, RPL7, RPL7A, RPL8, RPL9, RPLP0, RPLP1, RPLP2, RPN2, RPS12, RPS13, RPS14, RPS15, RPS15A, RPS16, RPS17, RPS18, RPS19BP1, RPS2, RPS20, RPS21, RPS23, RPS24, RPS25, RPS27, RPS27A, RPS27L, RPS28, RPS29, RPS3, RPS3A, RPS4X, RPS4Y1, RPS5, RPS6, RPS8, RPS9, RPSA, RRBP1, RRM1, RRM2, RSBN1L, RSL1D1, RSL24D1, RSRC2, RSU1, RTF2, RTKN2, RTN3, RTN4, RTRAF, RUFY1, RUNX3, RUVBL1, RUVBL2, RXRA, S100A10, S100A11, S100A12, S100A4, S100A6, S100A8, S100A9, S1PR4, S1PR5, SAE1, SAMD3, SAMD9, SAMD9L, SAMHD1, SAMSN1, SARAF, SASH3, SAT1, SATB1, SBDS, SBF2, SCAMP2, SCAND1, SCO2, SCP2, SCPEP1, SDCBP, SDF2L1, SDHA, SDHB, SDHC, SDHD, SEC11A, SEC11C, SEC13, SEC14L1, SEC61B, SEC61G, SEC62, SELENOH, SELENOK, SELENOT, SELL, SELPLG, SEMA4D, SERBP1, SERF2, SERINC5, SERP1, SERPINA1, SERPINB1, SESN3, SESTD1, SET, SF3B2, SF3B5, SF3B6, SFPQ, SFT2D1, SFT2D2, SGK1, SGO1, SGO2, SH2B3, SH2D1A, SH3BGRL, SH3BGRL3, SH3BP1, SH3BP2, SH3GLB1, SHISA5, SHKBP1, SHMT1, SHMT2, SHOC2, SIRPG, SIT1, SIVA1, SKA2, SKAP1, SKAP2, SLAMF6, SLBP, SLC11A1, SLC16A3, SLC25A11, SLC25A3, SLC25A37, SLC25A39, SLC25A46, SLC25A5, SLC2A3, SLC31A2, SLC43A2, SLC7A7, SLFN5, SLIRP, SLTM, SLX9, SMAP2, SMARCA5, SMARCB1, SMARCE1, SMC1A, SMC2, SMC3, SMC4, SMC6, SMCHD1, SMCO4, SMDT1, SMS, SNAP23, SNAP29, SNAPIN, SNCA, SNF8, SNN, SNRNP25, SNRNP27, SNRNP40, SNRNP70, SNRPA, SNRPA1, SNRPB, SNRPB2, SNRPC, SNRPD1, SNRPD3, SNRPE, SNRPF, SNRPG, SNU13, SNW1, SNX10, SNX17, SNX2, SNX3, SNX5, SNX6, SOCS3, SOD1, SOD2, SP100, SP110, SPAG7, SPARC, SPC25, SPCS2, SPCS3, SPG21, SPI1, SPN, SPOCK2, SPON2, SPTBN1, SQOR, SQSTM1, SRA1, SRGN, SRI, SRP14, SRP54, SRP72, SRP9, SRPK1, SRPK2, SRRM1, SRRM2, SRSF1, SRSF10, SRSF2, SRSF3, SRSF4, SRSF6, SRSF7, SRSF8, SRSF9, SSBP1, SSH2, SSNA1, SSR3, SSRP1, ST13, STAT1, STAT2, STING1, STIP1, STK10, STK17A, STK17B, STK24, STK38, STK4, STMN1, STMP1, STOM, STOML2, STRAP, STX11, STX7, STXBP2, SUB1, SUCLG1, SULT1A1, SUMO1, SUMO2, SUN2, SUPT16H, SUPT4H1, SUSD3, SUZ12, SVBP, SVIP, SYF2, SYK, SYNCRIP, SYNE1, SYNE2, SYNGR2, SYNRG, SYPL1, SYTL3, TACC1, TACC3, TADA3, TAF12, TAF15, TAF1D, TAGAP, TAGLN2, TALDO1, TAOK3, TAP1, TAPBP, TARS1, TAX1BP1, TAX1BP3, TBC1D1, TBC1D10C, TBC1D4, TBCA, TBXAS1, TCEA1, TCEAL8, TCF19, TCF25, TCF7, TCF7L2, TCIRG1, TCOF1, TCP1, TECR, TESC, TESPA1, TET2, TEX264, TEX30, TFDP1, TFPT, TGFB1, TGFBI, TGOLN2, THBS1, THEMIS2, THOC3, THOC6, THOC7, THRAP3, TIGIT, TIMD4, TIMM10, TIMM13, TIMM17A, TIMM8B, TIMP1, TIPRL, TK1, TKT, TLE4, TLE5, TLK1, TLN1, TM9SF2, TMA7, TMBIM4, TMBIM6, TMCO1, TMED2, TMED9, TMEM106C, TMEM107, TMEM109, TMEM123, TMEM126A, TMEM14B, TMEM14C, TMEM154, TMEM156, TMEM160, TMEM167A, TMEM183A, TMEM219, TMEM256, TMEM258, TMEM50A, TMPO, TMSB10, TMSB4X, TMX1, TNFAIP2, TNFAIP3, TNFAIP8, TNFRSF14, TNFRSF1B, TNFSF10, TNFSF13B, TNIP1, TOB1, TOMM22, TOMM7, TOP1, TOP2A, TOPBP1, TOR3A, TP53, TPGS2, TPI1, TPM3, TPM4, TPP1, TPR, TPRKB, TPST2, TPT1, TPX2, TRA2B, TRABD, TRABD2A, TRADD, TRAF3IP3, TRAF5, TRAPPC1, TRAPPC2L, TRAPPC3, TRAT1, TREM1, TREML1, TRIM22, TRIM38, TRIP12, TRIR, TRMT1, TRMT112, TROAP, TSC22D1, TSC22D3, TSC22D4, TSEN15, TSPO, TSPYL2, TSTD1, TTC1, TTC38, TUBA1A, TUBA1B, TUBA1C, TUBA4A, TUBB, TUBB1, TUBB4B, TUBG1, TUFM, TWF2, TXK, TXN, TXN2, TXNDC17, TXNDC9, TXNIP, TXNL1, TXNL4A, TYMP, TYMS, TYROBP, U2AF2, UAP1, UBA2, UBALD2, UBB, UBC, UBE2A, UBE2B, UBE2C, UBE2D1, UBE2D2, UBE2D3, UBE2E1, UBE2F, UBE2H, UBE2I, UBE2J1, UBE2L3, UBE2L6, UBE2N, UBE2R2, UBE2S, UBE2T, UBE2V2, UBL5, UBL7, UBXN1, UCHL3, UCP2, UFC1, UFD1, UHMK1, UHRF1, UNG, UQCC2, UQCR10, UQCRC1, UQCRC2, UQCRFS1, UQCRH, UQCRQ, URM1, USP1, USP15, USP3, USP34, USP48, UTP11, UTRN, UXT, VAMP2, VAMP5, VAMP8, VAPA, VASP, VBP1, VCAN, VCF1, VCL, VCP, VDAC1, VDAC2, VDAC3, VIM, VMA21, VMP1, VPS25, VPS28, VPS29, VPS35, VPS36, VRK1, VSIR, WARS1, WAS, WASHC3, WASHC4, WBP2, WDR1, WDR26, WDR45, WDR76, WDR83OS, WIPF1, WNK1, WSB1, WTAP, XAF1, XBP1, XCL1, XCL2, XPO1, XRCC5, XRCC6, XRN1, XRN2, YBX1, YBX3, YEATS4, YPEL3, YPEL5, YWHAB, YWHAE, YWHAH, YWHAQ, YWHAZ, ZAP70, ZBTB38, ZBTB7A, ZCRB1, ZDHHC12, ZDHHC20, ZEB2, ZFAND5, ZFAND6, ZFP36, ZFP36L1, ZFP36L2, ZNF106, ZNF207, ZNF331, ZNF581, ZNF655, ZNF706, ZNF90, ZNHIT1, ZWINT, ZYX

Column: 12865_2022_523_MOESM8_ESM.xlsx-cd4_ARTvNeg-gene
Caption: Next we performed differential gene expression comparisons of the CD4+ and CD**8**  Additional file 8. Table S11: Genes differentially expressed between HIV-1-treated compared to seronegative CD4+ T cells
Genes (172): AAK1, ACAP1, AIF1, AP1S2, APOBEC3A, ARL4C, ATP2B1, BCL2A1, CALHM6, CARD16, CCL3, CCL3L3, CCL4, CD14, CD2, CD300E, CD3G, CD48, CD52, CD63, CD68, CD74, CD83, CDKN1A, CEBPB, CFD, CLEC2B, CLEC2D, CLEC7A, COTL1, COXFA4L3, CREM, CSRNP1, CST3, CSTA, CTNNB1, CXCL16, CXCL8, DNAJB1, DUSP2, EEF1A1, EIF1B, ELOB, EMP3, EVL, FCER1G, FCGRT, FCN1, FOSL2, FTH1, FTL, G0S2, GADD45B, GCC2, GIMAP4, GIMAP7, GPR183, GPX1, GSTP1, H3-3B, HERPUD1, HIF1A, HLA-A, HLA-DPA1, HLA-DQA1, HLA-DQB1, HLA-DRA, HLA-DRB1, HSP90AA1, HSPA5, HSPE1, ID2, IFI44L, IFI6, IFITM3, IL1B, IL32, IL7R, INSIG1, IRF2BP2, ISG15, JUND, KDM6B, KLF10, LCK, LDHB, LGALS1, LGALS2, LGALS3, LILRA5, LMNA, LST1, LY6E, LYST, LYZ, MAFB, MAP3K8, MARCKS, MT-ND4L, MXD1, N4BP2L2, NACA2, NAMPT, NBEAL1, NCOR2, NFE2L2, NFKBIA, NFKBIZ, NHSL2, NINJ1, NKG7, NOP10, NR4A1, PHACTR1, PIM3, PLAAT4, PLAUR, PLEK, PMAIP1, PNRC1, PPP1R15A, PTGER4, PTPRE, REL, RGCC, RGS1, RGS2, RIPK2, RIPOR2, RNF144B, RPL18, RPL5, RPS20, RPS26, RPS4Y1, RPSA, S100A10, S100A12, S100A8, S100A9, SAMSN1, SAT1, SDCBP, SELENOK, SELL, SERPINA1, SGK1, SLC2A3, SLC43A2, SOCS3, SOD2, SPI1, SRGN, STAT1, STX11, STXBP2, TIMP1, TIPIN, TKT, TNFAIP2, TRAF3IP3, TSC22D3, TXNIP, TYROBP, UBC, UBE2D1, WTAP, YPEL5, ZEB2, ZFAND5, ZNF331, ZNF90

Column: 12865_2022_523_MOESM7_ESM.xlsx-cd8a_ChronicvNeg-gene
Caption: response genes (IFI6, MT2A, S100A8, S100A9) and downregulation of the transcription factor ZNF90 and IL**7**  Additional file 7. Table S10: Genes differentially expressed between HIV-1-infected compared to seronegative CD8+ T cells
Genes (162): ACTB, ANXA2, ARL6IP1, ARPC3, ARPC5L, ATP5F1E, ATP5ME, BST2, BTG1, BTG2, BUD31, C12orf75, CALR, CCL4, CCL5, CCR7, CD2, CD3D, CD3G, CD52, CD74, CD99, CFL1, CLIC1, CLIC3, CMC1, COTL1, COX8A, CRIP1, CST7, CTSC, CTSS, CXCR4, DBI, DRAP1, DUSP1, DYNLL1, EEF1A1, EEF1B2, ELOB, EMP3, ETS1, FLNA, FOS, GAPDH, GSTP1, GZMA, GZMH, GZMM, H1-2, H1-3, H1-4, H2AZ1, H4C3, HCST, HLA-C, HLA-DPA1, HLA-DPB1, HLA-DQB1, HLA-DRA, HLA-DRB1, HMGB2, IDH2, IFI16, IFI6, IFITM1, IL7R, IQGAP1, ISG15, ITGA4, ITM2A, JPT1, JUN, JUNB, KLRG1, LCP1, LDHB, LGALS1, LTB, LY6E, MBNL1, MBP, MRPL41, MT-ATP6, MT-CYB, MT-ND2, MT-ND4, MT1X, MT2A, MYL6, MYO1F, NACA2, NDUFA3, NDUFB1, NFKBIA, NHSL2, NKG7, NOP10, NOSIP, PET100, PFN1, PIK3IP1, PLAAT4, PLEK, POMP, PPP1CA, PPP1R18, PPP2R5C, PRP4K, PSAP, PSMA4, PSMA7, PSMB8, PSMB9, PSME1, PSME2, PTP4A2, PTPRC, PYCARD, PYHIN1, RBX1, RHOA, RNF213, RPL13, RPL21, RPL3, RPL30, RPL4, RPL7, RPL9, RPLP0, RPS13, RPS14, RPS2, RPS20, RPS23, RPS27A, RPS3, RPS3A, RPS4Y1, S100A10, S100A11, S100B, SAMD3, SAMHD1, SARAF, SAT1, SELL, SH2D1A, SH3BGRL3, STAT1, SUB1, SYNE1, TIPIN, TMSB10, TOB1, TPM3, TPT1, YWHAZ, ZEB2, ZFP36L2, ZNF90
